Paper: PMC12129537
Source: Rummagene, which extracts columns of genes from supplementary tables. Genes are given as human symbols even where the study used another organism, and not in the table's order.

Column: medi-104-e42678-s001.xlsx-Sheet3-Unnamed_7
Genes (6): ATP1B2 TEX22 CDK6 KLF13 NFIX JAZF1
